Paper: PMC11043340
Source: Rummagene, which extracts columns of genes from supplementary tables. Genes are given as human symbols even where the study used another organism, and not in the table's order.

Column: 41598_2024_Article_58434.nxml-Table_1-gene_name
Genes (27): SLC14A2, MEOX2, PCDHGB5, SMCP, NPBWR2, KRT13, DAO, AGR3, TESPA1, SRY, ITPRID1, SLC17A8, PRSS16, CARTPT, HOXA7, ANKRD34C, KRT6A, DSG3, C6orf15, SHISAL2B, LGR6, LTF, CTXN3, LIPF, PAX3, TEKT1, KCNS1

Column: 41598_2024_Article_58434.nxml-Table_2-gene_name
Genes (35): IGF2, COL1A1, COMP, HES2, HOXB8, COL3A1, COL2A1, HOXC5, MMP9, PRND, HMX2, TBX1, TLX3, SLC22A31, GP2, H2AC13, GPR50, ONECUT3, H3C10, DMBX1, NTF3, CDX2, MFAP2, MAFA, ROR2, MNX1, EBF2, COL5A1, NKX3-2, MEOX1, HES7, PITX1, BARX1, BNC1, ALOX15

Column: 41598_2024_58434_MOESM1_ESM.docx-1-gene_name
Genes (105): MNX1, IGF2, TNNI1, COL6A2, CDX2, PAEP, CRABP1, COL1A1, FOXA1, HCAR3, TBX21, BARX1, MEOX1, NID2, HOXB9, NGFR, MYBL2, ADAMTS7, HOXC9, HOXB8, ZNF280A, COL6A3, SLC22A31, NXPH4, TBX1, NKX3-2, MMP11, FRMD1, COL5A1, KRT79, KAZALD1, HSD11B2, LRCOL1, SFRP1, TLX3, LMNTD2, ASB10, MAFA, COMP, EBF2, DLX3, LHX1, MFAP2, CHAT, HES2, FOXD2, CILP2, COL3A1, SIX2, COL15A1, WNT6, HOXC8, SP9, HES7, NTF3, ADAMTS2, HOXA11, IRF4, ESM1, COL2A1, SHISA8, GP2, IGF2BP1, PAX9, EGFL6, NHLH1, GPR50, PHLDA2, COX6B2, HMX3, VAX1, KLK2, ACP5, COL1A2, PRND, ONECUT3, HMX2, ROR2, DHRS2, SCX, H2AC11, RNASEH2A, PITX1, ALOX15, AURKB, IGF2BP2, PRR35, TPSG1, OTOP2, DMBX1, MMP9, WNT11, HOXC5, NR5A1, SHISA2, CD248, GRM4, HOXD9, SPC24, BNC1, TRIM7, TFAP2C, H3C10, H2AC13, HOXC4
